Paper: PMC13737279
Gene lists read by software from the paper's tables and supplementary files (Rummagene). Names were converted to human gene symbols, whatever the organism studied; row order is not kept.

Column: 41540_2026_787_MOESM7_ESM.xlsx-TableS6-Supplementary_Data_6_Positive-cell_proportions_of_selected_ligand_receptor_genes_in_HS_and_SR
Genes (8): PLXNB2, HLA-E, KLRD1, KLRC1, KLRC2, KLRK1, HLA-F, SEMA4D
